Paper: PMC4370735
Gene lists read by software from the paper's tables and supplementary files (Rummagene). Names were converted to human gene symbols, whatever the organism studied; row order is not kept.

Column: pone.0120055.s002.doc-0-Gene
Caption: performed as described previously [6]. The primers used in this study are given in **S1 Table**  Sense and antisense primers used for Real-Time qPCR (SYBR Green).Real-time quantitative polymerase chain reaction (qPCR), using a SYBR premix Ex Taq II kit (Takara Biotechnology, Tokyo, Japan), was performed in a Bio-Rad CFX96 real-time system machine (Bio-Rad, Hercules, CA) to determine the mRNA levels of specific genes, whose primers are listed in the Table. Real-time qPCR (SYBR Green) primers were designed by primer premier 5.0 (PREMIER Biosoft, Palo Alto, CA). The primers were used for analysis only if their amplification efficiency was more than 90%, and the melt curve was acceptable.(DOC)  Click here for additional data file
Genes (24): UGT2B4 CYP27A1 VDR CYP7B1 GSTA5 GSTM5 UGT2B7 ABCG8 GSTA3 CYP2B6 ABCG2 NR1H4 CYP3A4 SULT2A1 GSTM3 GSTA4 GSTA2 ABCG5 GSTM2 GSTM1 NR0B2 GSTA1 CYP8B1 GSTM4
